Paper: PMC12467699
Source: Rummagene, which extracts columns of genes from supplementary tables. Genes are given as human symbols even where the study used another organism, and not in the table's order.

Column: biology-14-01299.nxml-Table_2-Gene
Genes (12): MT-ATP6, MT-ATP8, MT-CO1, MT-CO2, MT-CO3, MT-ND1, MT-ND2, MT-ND3, MT-ND4, MT-ND4L, MT-ND5, MT-ND6
